Paper: PMC10569905
Gene lists read by software from the paper's tables and supplementary files (Rummagene). Names were converted to human gene symbols, whatever the organism studied; row order is not kept.

Column: TCA-14-2909.nxml--Gene
Caption: captured vesicles showed that vesicles measuring 50–100 nm are bound to the beads (Figure S**2**)  Information on the differentially expressed genes identified in the symptomatic pneumonitis groupMAP3K5RELAEIF4G3ISYNA1RAB3GAP2HDAC6GRNPPP3CBRAB3GAP1PAIP1UTP20ROCK1GPS1STON2PIP4K2BHERC4ROCK2VPS13APGAM5GMPPAIFI35PPM1ACOPEGUCY1B1TBC1D15UBA3PPP6R3COPS3USP9XPLCG2CHUKCSNK2BUBE2O
Genes (33): CHUK, COPE, COPS3, CSNK2B, EIF4G3, GMPPA, GPS1, GRN, GUCY1B1, HDAC6, HERC4, IFI35, ISYNA1, MAP3K5, PAIP1, PGAM5, PIP4K2B, PLCG2, PPM1A, PPP3CB, PPP6R3, RAB3GAP1, RAB3GAP2, RELA, ROCK1, ROCK2, STON2, TBC1D15, UBA3, UBE2O, USP9X, UTP20, VPS13A
